Source: Rummagene, which extracts columns of genes from supplementary tables. Genes are given as human symbols even where the study used another organism, and not in the table's order.

Genes (5): ATP5PF, F2, F3, F5, F7
Column: fpsyg-16-1484883.nxml-Table_3-Unnamed_0

Paper: PMC11847878
